Paper: PMC11735407 (part 1 of 6)
Source: Rummagene, which extracts columns of genes from supplementary tables. Genes are given as human symbols even where the study used another organism, and not in the table's order.

Column: 41588_2024_2025_MOESM3_ESM.xlsx-S1-Unnamed_35
Genes (880): CAPN12, ATP13A1, ZNF592, VGLL4, METRNL, ZNF394, EZR, CSE1L, SGK3, CDT1, BRPF3, HECTD1, SOX12, SPAG1, PKP3, GMPPB, WDR4, KMT5C, NCOA3, PIGT, RBM26, MYL6, SETD9, PHF19, TTC39A, OTUD5, MYC, YTHDF2, NPNT, ING1, FTH1, PTOV1, TRAF4, DIDO1, IFRD1, OSBPL11, PTPN3, PPP1R13L, FMN1, ATP6AP1, LAD1, LARP1, TENT4A, PTMA, LRATD2, RAC3, EEIG1, VMP1, GNAS, ANKRD50, EFNA5, NRBP1, ZNF467, MEMO1, HAGH, PRMT6, AUP1, UNKL, FZD6, EPS8L2, XBP1, SEMA3C, THEM6, UQCC3, ATXN1, GMEB2, CLDN4, IDUA, ADCY5, MIF4GD, SMARCD1, MSI2, GALNT7, LACTB, HMG20B, MIER1, MED22, TUBA1B, TSPAN15, FLNA, SLC25A6, FOSL2, GRB7, HTATSF1, ZNF180, TPR, LPP, MGME1, SETD1B, DDX6, MRPL20, ZGPAT, SPAG7, MGAT4B, LCOR, ZNF524, ZNF217, OAZ1, GTF3C2, PHLDA2, PFKL, POLD4, NCOA2, SPTSSB, MRPL27, SLC20A2, HNRNPUL2, CDK6, CUEDC1, SUMO2, STK11IP, ZHX2, DNAJB1, HDGFL3, VEGFA, TARBP2, MON1B, BBC3, DNAJB6, MLST8, ZNF337, C19orf73, SLC9A8, SLC43A2, NEK7, CAPN1, FOXP1, DRAP1, UBTF, NAV1, PFN2, ARRDC1, ARF6, ANKIB1, PRKCH, PABPN1, TRIM33, PNN, LRRC8D, VWCE, FBRS, IRS1, HMGA1, SLC1A5, ERBB4, HSPB1, ABHD17C, MIDN, TRIM8, ZNF514, SLC2A4RG, CDKN1A, MYO19, SPIN1, SMC1A, RASSF7, CPSF4, JAG2, PURB, PLCB4, ZFP36L1, SGSM2, RIPK1, ASPSCR1, TPBG, ZNF398, RBM3, GNA14, RREB1, DHPS, MEPCE, SVIL, RABGAP1, CLTC, SMAGP, CREB3L4, GPATCH3, TRADD, RUFY1, RHPN1, CNOT2, CD151, C11orf71, PAPSS2, ZBTB2, ARF3, NME2, SKIL, NMD3, SLC25A38, CISD2, LDLR, RING1, UGP2, P4HTM, TOB1, NASP, CUL4B, PBX3, FBXL6, RAD23B, CD24, ZNF692, DLG5, PEMT, CHLSN, ARHGAP35, TIAL1, U2AF2, MCTS1, ZIC1, DYRK1A, PSMA4, SRRT, CUX1, STARD7, ZNF428, ALDOA, SNX14, CREBRF, PCNA, TEDC1, PTGES3, POFUT4, DUSP22, GSN, USP9X, GTF2A1, RUSC1, PPDPF, PRKAB2, RFK, EIF4A2, AZI2, DSP, ZMYM2, POLR2H, ZCCHC3, ZDHHC17, LHFPL2, ZNF580, TLCD1, DDR1, MYL12B, JMJD8, YY1, EPHB4, RPL13, MAF1, PI4KB, PYM1, ARL6IP4, MDM4, HMGN2, HNRNPK, TJP1, HIRIP3, MRPL43, NAA35, ATXN2L, ACTR1B, SMC2, PTRHD1, AKAP8, EPHA2, NOC2L, STAG2, PPP1R14B, PDE8A, ZNF143, ATXN7L3, LTBP3, NECAB1, LRP10, CLDN7, ST3GAL1, ORMDL1, POC1B, GLUL, BLOC1S3, CYC1, PIDD1, TST, DMXL1, ZNF367, MAN2A2, NOP53, TLK2, ZC3H14, LYRM2, REPIN1, JUND, MRPL41, ASH1L, FANCC, PDP1, KDM6B, DCPH1, BAG6, HRAS, SNX5, INAFM1, EBAG9, CKB, RNPS1, BCL9L, SEPTIN9, CHTF8, DUSP4, ADAMTS19, SSU72, USF3, ZBTB26, ARPC2, SPINT1, ZNF219, SOCS2, CYB561, CREG2, JUP, TSKU, FKBP9, ZBTB7B, TNFRSF12A, ZNRD2, POLRMT, ATAD3B, RAB27A, CDK13, ZMIZ1, ZNF503, EEF1E1, OVCA2, ZNF114, FAM168B, PLOD2, TNRC18, IRF3, EIF1, SERINC5, TGFBR3L, SREBF2, TXNIP, ZNF496, KIF1C, SEMA4C, KPNB1, PMF1-BGLAP, NFKBIA, PTPRK, KAT5, PHF21A, HNRNPA0, PLXNB1, AKIRIN2, MTIF3, TEP1, AKAP1, ARSG, RNF139, RUNX2, LARP7, GBA2, MAPK7, ZBTB1, IRAK1, DDAH1, FBXL17, PRKG1, TRIQK, SLC38A1, PURA, HNRNPAB, YWHAZ, CDK10, MPDU1, MAF, USPL1, HNRNPF, TBL3, TIMM29, ATP5IF1, RIN2, MTA2, ITGB1BP1, SRRM2, KLC4, SCAF8, CEP170B, MORC3, MAP3K1, RABGGTA, POLR1H, CRCP, PSMD2, CACNB3, RPL35, ATXN7, MBLAC2, PKP4, FADS1, XRN2, CLOCK, MYO1B, SACK1B, ISG20L2, CHSY1, AFF4, TNFRSF10B, ZBTB43, RBM12B, SMG7, LRRC42, NRP1, ARFGEF1, MCM7, OCLN, ATG3, EEF1D, SMG9, BCL2L1, CDK2AP1, IGFBP4, MYB, PKMYT1, SP1, LOC128125822, CFAP410, VPS37C, LEMD3, CARF, ASCL2, TUBGCP6, TBX2, PIGX, ADRM1, SIX5, RAB11FIP2, BMP7, COL18A1, HERPUD2, DNAJC17, SMC4, F12, UGCG, MRPS34, HERC3, KLF3, GAPDH, SOX4, TAOK1, ELK4, PCBP1, BCAP29, SLC39A4, MATCAP1, ZBTB21, TGIF1, PPFIA1, LGALS8, MLPH, HOOK3, FKBP4, NFE2L1, KLC2, RALBP1, ZFPL1, HNRNPU, NINJ1, ANTKMT, MRPS2, SSH3, DDX5, WWP1, KAT8, GFRA1, ATF5, PAXX, TPM4, ZNF384, ESYT2, RNF38, NR4A2, NUDT22, SENP1, CREBBP, ANKMY1, RABEP2, ZFP36L2, CCDC92, SLC25A10, NPEPPS, CLIP1, ID3, ACTG1, C1orf122, UBE2D4, ELP2, ULK3, CYB5D2, NME3, GRHL2, BAX, NFYA, CIB1, ENDOV, FNDC10, TRIP12, C6orf120, GGNBP2, CUL4A, ATP5ME, N4BP3, CDC42SE1, DYNC2I2, SREBF1, FAM120AOS, RPL10, UBE2D3, DDB2, INPPL1, TRIP11, CSNK1G2, TMEM254, BPTF, PRKRA, SLC39A6, TRMO, PLEKHA7, CKAP5, WBP4, ZNF768, GADD45G, LARP4B, ZNF276, ATXN2, ATG5, PFN1, SENP6, SYNCRIP, CENPN, DPH6, SDR39U1, BACC1, ARHGEF17, SOD1, ASH2L, SMARCA2, SEH1L, RHOF, CHRAC1, SSNA1, CHPF2, RANBP9, DCTPP1, WRNIP1, CD2AP, PUF60, MMP17, SP3, PPT2, LTBR, MAZ, MTHFS, TAF5, ASAH1, MLLT10, CFL1, MB21D2, MAL2, EIF5, CELSR1, SPACA6, CTDSP1, SLC19A1, PAGR1, RASEF, HES4, ACAP3, TLE1, PTBP3, PHF2, ZNF41, FKBP2, TDG, TMEM242, ZMYND8, IRF2BP2, DEDD, FOXA1, ATP8B1, VEZF1, HMBS, LANCL2, SMAD2, UNK, ZNF706, GPHN, DHX30, KHNYN, TINF2, STARD10, STUB1, SPINT2, SLC7A2, EEF1A2, PPP1R18, FBXO45, SLC38A2, CCDC78, COQ10B, ALKBH5, ZNF668, TUFM, ARMC6, MSL2, PRORP, ARID1A, NIPSNAP3A, ENSA, CDK9, RRM2B, C2orf42, CTDNEP1, ACVR1, LBX2, BLOC1S2, BAZ2A, ZBTB45, PPP1R35, OTUB1, P2RY2, DDX39B, LENG8, SECISBP2, ACTN1, NPDC1, SLC48A1, ZNF688, PANK1, RNH1, ATN1, CDK12, TBCB, MIS12, PSMC5, PRKAR1A, PPP2CA, MISP3, TFF1, HCFC1, MRPL39, PDE7A, ARRDC3, FAM174C, PPP1R3E, TLN1, SEPHS1, EVL, CXXC5, APH1A, KLF10, E2F6, GSTZ1, IDH3G, NUCLEOLIN, RFX7, SUN2, PLK4, MPP7, CTBP2, BRD4, MIB2, CCNL1, RMND5B, AP1G2, LATS1, RPS6KB1, ANP32B, CABLES1, SFT2D3, NANP, ANKRD12, RNPEPL1, PAFAH1B3, KAT6B, INO80B, NEK8, NAPEPLD, CYP20A1, AFF1, CYB561D2, SLC12A2, RASA1, ST20-MTHFS, SERTAD1, FOXO3, DUSP6, KANSL1, HYI, PIK3R2, SLC35C1, CCND1, ACAT2, ZNF33A, IRX3, NUDT16L1, KEAP1, PRRT2, NRIP1, LRRC8A, PPP1R37, DOLPP1, ROGDI, MZF1, NCOR2, ZNF783, NR2F6, NIF3L1, ERBIN, ITPKC, BRD2, HDLBP, DPY19L3, TGFB2, TMEM268, IGF1R, CACNG4, FAM110C, AMIGO2, GLYCTK, ESRP2, GALNT6, PAWR, AQP3, CETN3, TSC22D2, ZBTB14, POLE4, ADGRG1, CAMK2N1, FOSL1, NR2F2, CLCF1, AP5S1, GREB1, MYO1C, FAABTP, CCNG2, TNPO2, KLF4, HNRNPH1, PUS10, HDGF, CENPM, SRSF5, MGAT1, PHF12, ZHX1, PAN3, ALDH16A1, HNRNPA3, KRT8, HSCB, PCSK6, MROH1, HNRNPD, ZNF740, NR3C1, ZFX, TSTD2, TDRD3, HLCS, ZFAT, COBLL1, TADA2A, ARID2, MASTL, NFE2L2, ANAPC15, SGMS1, UBE2J2, MUS81, NUDT9, JADE2, MBOAT1, ZFP36, ESR1, TMEM167B, DDX31, FAM111A, ZNF672, USF2, ERMP1, LUC7L2, SATB2, IDI1, ZNF48, CBARP, ZNF837, CAPNS1, TFAP2A, DDX3X, ABHD12, UBE2Z, CAMTA2, ACTB, RTL8A, CHD3, ADI1, PATZ1, DUSP16, VAV2, ADCY1, UBC, CNPY3, PCGF2, SLC61A1, FMC1, MRI1, MSH3, NDUFS5, GTF2I, GDF15, DAG1, FBXO11, CIC, ATG16L2, PHLDA1, ACBD6, GALNT4, RHOC, GBE1, SUPT7L, CGGBP1, HNRNPL, RPS21, WDR26, DCAF11, MIDEAS, NUBP1, DHRS3, RNF19A, MAPK6, WDR89, SESN1, ZNF703, UBA5, STX4, SRSF1, SRF, USE1, RIC8A, SRSF2, TRPS1, DOCK8, REV3L, ZNF142, CYP1B1, RPS19, BCL7B, TMEM9B, PKM, FBXW5, SERPINH1, TPD52L2, GID8, CTBP1, EIF4E2, PNKP, TMEM64, BTG2, SLC25A24, SACK1H, UPF3A, TFAP2C, GSK3B, ADRA2C, USP22, RHBDF1

Column: 41588_2024_2025_MOESM3_ESM.xlsx-S1-Unnamed_37
Genes (882): CFL1, SRSF5, RHBDF1, ATG16L2, KEAP1, LYRM2, CLOCK, ATG3, RFK, MSI2, HCFC1, N4BP3, CLDN4, RAC3, TPD52L2, HERC3, PAWR, SLC25A6, MEMO1, SRSF2, VWCE, MCTS1, CAPN1, FBXL6, PFN1, PHLDA1, SNX14, MAL2, DPY19L3, C6orf120, UQCC3, USP22, ARHGAP35, STUB1, NPEPL1, NRBP1, MIF4GD, SLC19A1, AKAP1, FBXW5, GSTZ1, TGIF1, DRAP1, BRPF3, PKMYT1, SLC39A6, SMC2, CETN3, HES4, NAV1, SERPINH1, SMC4, FADS1, LHFPL2, ITGB1BP1, LRP10, ADRM1, INO80B, TRMO, MYL12B, RNPEPL1, REV3L, KLF10, ATP6AP1, ATAD3B, RUNX2, ARHGEF17, LENG8, IDH3G, ATXN2L, ZGPAT, ACTN1, ZMIZ1, SENP1, RABGAP1, DUSP6, EPS8L2, VPS37C, ESYT2, RTL8A, SLC48A1, PNN, HNRNPUL2, DUSP4, NCOA2, BLOC1S2, LGALS8, MCM7, SGMS1, DYNC2I2, SLC39A4, CENPN, DCAF11, SLC38A1, PRKAB2, ZNF783, LRRC8A, RREB1, LBX2, RAB27A, LARP4B, ARMC6, MGAT1, IFRD1, TUBGCP6, SATB2, EEIG1, UBE2J2, SMARCA2, TAF5, RANBP9, ANKMY1, TSKU, NME3, SENP6, MLLT10, RAD23B, SPTSSB, CAPN12, EIF4A2, USF2, PNKP, ASCL2, ARFGEF1, TUBA1B, ACBD6, GMPPB, SPINT1, TLN1, ARF3, PDE7A, CREBBP, MLPH, TGFBR3L, ZNF428, HNRNPL, LPP, EVL, JUP, SRRM2, ZNF394, KAT6B, HNRNPK, CDK2AP1, JAG2, HECTD1, ZFP36L1, DIDO1, KLF3, MB21D2, MYB, SOCS2, PKP4, CGGBP1, SOX4, USF3, EEF1D, TRIM8, ARSG, SEMA3C, CDK12, C19orf73, NINJ1, EFNA5, CYP1B1, LACTB, NMD3, U2AF2, TMEM167B, XBP1, PTOV1, CSNK1G2, STARD7, ACAT2, HNRNPD, PCSK6, TRIP11, TXNIP, SLC20A2, FOXP1, ARL6IP4, MISP3, CHD3, C11orf71, ADCY5, NEK7, KPNB1, PIDD1, F12, NUCLEOLIN, PPP1R35, FOSL1, PFKL, XRN2, USE1, PRKCH, LARP7, GALNT6, ERBIN, OTUB1, SLC12A2, PPFIA1, MRPL41, ZNF524, MAN2A2, ADCY1, SGSM2, LRRC8D, IGF1R, HSPB1, YTHDF2, FKBP2, ZHX2, MAP3K1, RPL13, ARID1A, ENSA, PAN3, TADA2A, ZNF706, HNRNPA0, TSC22D2, FKBP4, ALDH16A1, PFN2, SUN2, KLF4, CPSF4, PDP1, PTMA, TEDC1, KANSL1, PPT2, RUSC1, ORMDL1, POFUT4, DDX31, UBE2D4, RBM26, MLST8, SP1, ACVR1, CTDNEP1, PSMD2, RPS21, GSN, RUFY1, ZBTB26, NFE2L1, CHLSN, BACC1, KAT5, FOXA1, KLC2, ZIC1, ZNF217, RHOC, FAABTP, ATG5, CNOT2, RNF139, PI4KB, PHF19, TRIM33, ANTKMT, TSTD2, MMP17, FTH1, GNA14, NECAB1, MIS12, BCL2L1, ATXN7, MZF1, GMEB2, SLC7A2, ATP8B1, NASP, ZNF467, PTGES3, CKAP5, CABLES1, GFRA1, TBCB, ZNF703, AMIGO2, ALDOA, PPP1R37, PLK4, HNRNPU, KMT5C, ATN1, SMAGP, DDR1, GTF2A1, DDX5, CCNG2, PKM, ZNF592, HTATSF1, LRRC42, INPPL1, MRPL43, BCL9L, RPL10, LAD1, CDT1, SSNA1, ZNF142, PPDPF, DOCK8, SUPT7L, HNRNPA3, ARF6, HYI, MIB2, SIX5, CUX1, APH1A, ANKRD12, NME2, RNF38, PHF12, TGFB2, ZNF337, MEPCE, RNF19A, ATXN7L3, CHRAC1, TSPAN15, GDF15, GBE1, SLC38A2, PRKG1, EPHA2, SLC9A8, MROH1, CD151, SMAD2, UBE2D3, BCAP29, FBXL17, INAFM1, AZI2, HERPUD2, AKIRIN2, MAF, FAM111A, ST20-MTHFS, CCDC78, NFE2L2, SEH1L, TPBG, CHSY1, POC1B, CDK6, ADRA2C, CYC1, LDLR, MGAT4B, POLR2H, DDX39B, LRATD2, PEMT, CDC42SE1, AFF4, TBX2, SRSF1, SPIN1, SUMO2, POLE4, CYB561D2, MRPL27, FAM110C, PATZ1, UNKL, HNRNPF, PTPN3, ZNF496, SREBF2, SNX5, PCGF2, KAT8, PRMT6, SESN1, PCBP1, STARD10, GID8, PTRHD1, LOC128125822, ZNF33A, TPR, RIPK1, ST3GAL1, SMC1A, KLC4, HMGA1, WDR89, DYRK1A, CACNB3, ZNF668, TNPO2, RIC8A, ELP2, MORC3, IRF2BP2, MIER1, SDR39U1, MBLAC2, SLC1A5, RALBP1, CREBRF, LATS1, DMXL1, ZNF503, CD24, SLC2A4RG, OCLN, CUEDC1, POLD4, MYO1B, CSE1L, CREG2, SLC35C1, SREBF1, ATP5ME, CLTC, MYC, TOB1, PHLDA2, PAFAH1B3, DNAJC17, SSH3, NPDC1, PUF60, TRIP12, USPL1, TRIQK, NR3C1, UBTF, MTIF3, NDUFS5, SRRT, DOLPP1, ATXN1, ANAPC15, PPP1R14B, FBRS, PSMA4, HDGF, MUS81, EPHB4, GPHN, RING1, ZMYM2, PANK1, DHPS, CDK13, BRD2, ACTG1, UBC, ABHD12, ROGDI, PAPSS2, HOOK3, BAZ2A, MSL2, PSMC5, TMEM268, DDX3X, TARBP2, TRADD, WWP1, PRRT2, UBE2Z, SETD1B, REPIN1, ZBTB43, NRIP1, ZNF143, FLNA, RAB11FIP2, CDK9, MRI1, NANP, OVCA2, LCOR, CCDC92, YWHAZ, CRCP, ALKBH5, SLC25A38, ADGRG1, VEZF1, MAPK6, ZMYND8, NPNT, ZNF837, CISD2, STX4, TNFRSF12A, USP9X, METRNL, ATXN2, GTF3C2, FAM174C, DDAH1, FAM168B, LANCL2, AQP3, CUL4B, LARP1, TBL3, TDRD3, TFF1, ZNF384, NOC2L, HDLBP, BPTF, PIGX, SLC25A24, NR4A2, LEMD3, ASH2L, TNRC18, ESR1, ISG20L2, TMEM9B, DDB2, GRB7, DCTPP1, BCL7B, VAV2, ARPC2, EEF1E1, ZNF688, GSK3B, TTC39A, SPAG7, CDK10, TMEM254, PBX3, C2orf42, TINF2, AFF1, UGCG, DSP, ZNF672, PLXNB1, MRPS34, PLCB4, NIF3L1, RPS6KB1, PTPRK, MPP7, NOP53, RABEP2, TMEM242, KHNYN, CLCF1, PYM1, CENPM, EIF5, PLEKHA7, ZNF180, SPAG1, PDE8A, RASEF, GALNT4, TLK2, MRPL39, DHX30, RPS19, IRX3, DLG5, WDR26, HAGH, CKB, HRAS, RIN2, SCAF8, SPINT2, SLC43A2, JADE2, C1orf122, DNAJB6, SERTAD1, CARF, PRKRA, E2F6, CXXC5, TFAP2C, LUC7L2, MAPK7, FKBP9, CYP20A1, TENT4A, PKP3, ASAH1, CACNG4, CLDN7, PIGT, TIAL1, HNRNPAB, MAF1, BMP7, DHRS3, OSBPL11, HMBS, BAX, FMC1, PCNA, PPP2CA, ZNF48, GGNBP2, ACTB, ZCCHC3, DEDD, UGP2, CAPNS1, CUL4A, ESRP2, BTG2, HLCS, EZR, RHOF, ZBTB14, RASA1, CD2AP, LTBP3, UBA5, ABHD17C, DNAJB1, ZNF276, DUSP22, ULK3, CCND1, ADAMTS19, CIB1, COL18A1, TLE1, COQ10B, GLYCTK, PLOD2, MPDU1, ZFP36L2, SLC25A10, PIK3R2, IDUA, CTDSP1, CCNL1, ATP13A1, ZHX1, SEMA4C, CTBP2, DDX6, NPEPPS, RNPS1, NFKBIA, VGLL4, ARRDC1, HSCB, GRHL2, ADI1, SOD1, RFX7, TRPS1, ZBTB45, ATP5IF1, IRAK1, ZBTB7B, MED22, SLC61A1, TST, TUFM, MAZ, ITPKC, GADD45G, ZFX, GPATCH3, RMND5B, ZNF219, SCNM1, FAM120AOS, IRF3, NRP1, RABGGTA, WRNIP1, SECISBP2, RNH1, SGK3, ZNF114, TIMM29, P2RY2, CYB5D2, SMG9, MYO1C, CTBP1, EBAG9, CREB3L4, ING1, SOX12, TEP1, TFAP2A, CIC, MTHFS, ZNF514, NUDT9, PAXX, ENDOV, POLRMT, ZDHHC17, NCOR2, KIF1C, WDR4, CYB561, VMP1, DUSP16, CDKN1A, ZFAT, FBXO45, CHTF8, JMJD8, SACK1B, RHPN1, HMGN2, ZNF367, SETD9, TNFRSF10B, KDM6B, NR2F2, FANCC, RBM12B, FZD6, GREB1, PPP1R18, IGFBP4, NIPSNAP3A, SP3, DPH6, THEM6, OTUD5, PPP1R3E, DCPH1, CAMK2N1, AP5S1, ANKRD50, STK11IP, IDI1, MDM4, CAMTA2, HDGFL3, CFAP410, NR2F6, PAGR1, CBARP, BBC3, LTBR, NAA35, SFT2D3, MBOAT1, ACTR1B, BLOC1S3, PHF21A, RBM3, ID3, HMG20B, FMN1, PMF1-BGLAP, MRPS2, ZBTB1, TPM4, NCOA3, SPACA6, ZNF768, MASTL, GLUL, RASSF7, EEF1A2, BAG6, IRS1, PPP1R13L, ELK4, ANP32B, TRAF4, CEP170B, CLIP1, ZBTB21, BRD4, SKIL, GBA2, HNRNPH1, AUP1, MGME1, ZFPL1, ZNRD2, PURB, SYNCRIP, ZFP36, PTBP3, PURA, OAZ1, SRF, TMEM64, ERMP1, TLCD1, SVIL, SSU72, CHPF2, HIRIP3, ZBTB2, MTA2, SMARCD1, ZC3H14, FOSL2, TJP1, PRKAR1A, ZNF41, AKAP8, CELSR1, ANKIB1, YY1, ARID2, PABPN1, DAG1, MYO19, UNK, RRM2B, ZNF692, PUS10, MRPL20, GNAS, ATF5, MATCAP1, SACK1H, TDG, WBP4, MIDEAS, ZNF580, GTF2I, ASPSCR1, POLR1H, VEGFA, MYL6, NEK8, AP1G2, P4HTM, EIF4E2, NFYA, TAOK1, ZNF398, MIDN, ZNF740, NUDT16L1, MSH3, GALNT7, ACAP3, SEPHS1, FBXO11, MON1B, UPF3A, EIF1, CNPY3, SERINC5, PHF2, JUND, FNDC10, ERBB4, PRORP, GAPDH, ARRDC3, STAG2, NUDT22, NAPEPLD, KRT8, SMG7, ASH1L, RPL35, COBLL1, SEPTIN9, NUBP1, FOXO3

Column: 41588_2024_2025_MOESM3_ESM.xlsx-S2-Unnamed_35
Genes (641): RO60, RNPEPL1, CENPM, TNFRSF12A, ZNF706, SLC35A4, HCFC1R1, ZFPL1, PPP3CB, ANP32A, PRORP, WBP1, SEC63, HMG20B, HIGD2A, ATF5, PPP1R18, TMEM231, RPS18, CASC3, TSPAN5, GTPBP6, PFN1, ZNF384, WDR6, EOGT, SDC1, PSMD2, EEF2, ATP2A2, ZNF672, NOP56, SRSF1, BTG1, CUL4B, GLUD1, SPESP1, ATG3, RTN4, SP3, ATXN2L, LRP10, CCNI, PVR, ABCC10, ZFP36L1, CFL2, ZHX3, U2AF2, PHLDA2, STAG2, MRPS34, ZNF514, HYI, TEAD4, SUMO2, ING1, ENDOV, MTIF3, NDST1, ZNHIT6, PDK1, MRPL14, TROAP, FAU, TNK2, LRATD2, VRK2, OTUD4, FBXO11, TDG, MAP7D1, SYDE2, SNX33, AIDA, CTBP2, DNAJC17, RANGRF, P3H2, HEXIM1, NCSTN, VEGFB, RRBP1, ITGB1, SRSF5, MGAT1, MGAT4B, EEF1A1, BRD2, ANKRD50, CTDNEP1, ST3GAL1, TM9SF3, ZFX, SMAD5, PLEKHA2, TFPT, CALR, DZIP1L, TRIO, DRAP1, RUNX2, TTYH3, EIF4B, FHL2, PHF23, TSC22D1, PRKRA, EIF5, PDP1, ARFGEF1, CIC, TMEM181, POLR1H, PMF1-BGLAP, JADE2, IL11, ATXN1, CXCL3, DNAJC9, ZNF503, CDK17, LYPLAL1, CCDC9B, ZNF367, DHRS3, WDFY3, WDR82, MYEOV, YARS2, BMP4, TRAM2, DALRD3, MAPK6, NUDT19, SMAD2, ARHGEF17, NEK7, KMT2E, SSNA1, ZNF496, CKAP2, ARHGEF1, NR2F1, KHNYN, XRN2, ZEB1, ZFHX4, GBE1, RUNX1, ZBTB3, PLAU, SLC22A4, FOXP1, GINS3, MRPL27, ZFP36L2, CCBE1, SPPL2A, FNDC3A, NUP62, MCM7, CYP20A1, ADO, WWC1, RIC8A, SAMD4A, RPS6, TCAIM, PCGF2, CAMTA2, UXT, GSDME, PPDPF, SLC25A6, ALDH16A1, ZNF394, SLC52A2, ERCC1, UGP2, MDC1, JADE3, MCFD2, LOX, PCID2, GTF2I, STARD7, STN1, ARSJ, GMEB2, DAG1, SOCS2, LRIG3, CGGBP1, PHYH, MSL2, ARF6, USP16, TMSB10, HNRNPK, ATP8B1, ARHGDIA, VEGFC, ZNF668, MTHFD1L, GDNF, RGL2, CDK13, GPR137, TLE5, DLG1, CHRAC1, PRMT6, ATN1, NCOA2, ITGA3, METTL25B, KDM2B, KIF4A, NDUFB11, LYRM2, HOOK3, HLCS, NFE2L2, HDGF, PDCD10, CHPF2, NUCLEOLIN, LOC128125822, UGCG, CMC2, KCMF1, EIF4E2, PAX8, RPL12, TAGLN, ANKIB1, BZW1, LDLR, POLR2I, RSBN1L, AGPS, PDCD1LG2, POLD4, POLR1G, MMADHC, NRXN3, BICRAL, THBS1, PBRM1, HNRNPF, INHBA, LRFN5, ZHX1, HNRNPU, MYO19, C9orf40, SPART, SEPHS1, FRAT2, MIER1, PPP2CA, SPIN1, CDK10, CCN2, NREP, PUF60, ACP6, GBA2, SIM2, PPP1R14B, TUBGCP6, AP1AR, NUF2, PTRHD1, PANK1, DDX11, MEIS2, TJP1, GMPR2, CTBP1, SHMT2, TDRD3, VPS25, EPHA2, TMEM150A, RSRP1, WNT5A, SEH1L, HNRNPA3, SRCAP, HMGA2, RPL10, TOE1, CCNO, PKM, SMC1A, FBXL8, ERBIN, GNG10, FANCC, RFK, EXOC5, ZBTB26, SLC20A2, COX5A, AVL9, CEP170, TMEM107, FBRS, FBXL17, GABPB1, AGA, BRD9, DPH6, ABHD5, MVP, UBXN6, FOSL1, RSPH3, GADD45B, EPM2A, ADAMTS6, CPSF4, PFKP, RPL7A, CLOCK, GPX1, BCAR3, PLOD2, GNAQ, ACBD5, TUFM, SIGLEC15, CSNK1G2, TULP4, SOX12, AMPD3, RALBP1, CNOT2, LENG8, SH3BGRL3, EP300, RBBP8, CHMP4A, DPP9, SERPINH1, YAP1, TLCD1, METTL21A, CDKL1, PSMD8, PYGO1, RABGEF1, CRCP, STUB1, SPECC1L, GAS6, LDB1, CMPK1, GNB5, UBE2Z, HLA-C, SLC26A6, LEKR1, LRBA, MIB2, RPL34, GALNT7, USO1, MYC, TENM3, EDIL3, YWHAZ, RREB1, DUSP4, HNRNPUL2, MTMR9, HGS, GSK3B, AZI2, RUSC1, SIX4, TPD52L2, SMG9, NEMP2, TRIB3, DDX31, RIPK1, GPX4, UTRN, CDK14, DDR1, ZSWIM4, PAWR, DDX3X, MTHFS, ELK4, TBCK, ACTN1, WEE1, GNAS, HIRIP3, LAYN, TSKU, ZNF740, AAK1, ANP32E, SLC25A5, LZIC, SENP7, MCTS1, ZNF142, ZKSCAN2, ZC3H7A, NRBP1, TUBB3, STAT6, GTF3C2, ZNF804A, DOCK5, EPHA5, FTH1, IQCJ-SCHIP1, SLC30A1, UBE2D3, SIX5, TRIB2, FIZ1, MOAP1, ITGB1BP1, PCNA, WDR26, EML3, TGFB2, ZBTB38, DCAF6, ADI1, GOLGB1, ELOVL5, RPL15, PURA, ANAPC13, GDI2, ZCCHC18, TRIM8, RPLP0, PTPN12, MANEA, SNX5, LANCL2, TFAP2A, IDI1, MTFR1L, RBX1, STK35, EFHC1, XBP1, CISD2, ZNF703, TINF2, CSRP1, EFNA5, NAV2, ORMDL1, UBTF, TBC1D17, DHRS12, GATA6, HES4, FAM174C, HACL1, SFMBT1, CNPY3, RPL28, LCA5, CAAP1, AFF1, LCOR, NASP, HSCB, MICU2, CYB561D2, IL6ST, IRF3, DPY19L3, RFX7, SETD1A, ZIC2, ATXN2, PABIR3, H2AC6, DIMT1, PSMA4, REPIN1, PXDN, RAP2C, CYCS, GORASP1, GYS1, ATG16L2, MBNL1, MSH3, DMAC2L, RFNG, NIF3L1, LRRC8A, TRAPPC13, OARD1, C1orf53, TAGLN2, DKK1, TMEM87A, ECHDC1, ACAT2, TSC22D2, XPOT, FUT8, MUS81, BEND6, PPM1M, UBE2Q2, TBX2, ATP6AP1, BICD2, TPM2, WAC, ERF, AFAP1, DIS3L, UQCRQ, UBA5, JADE1, MEPCE, SLITRK5, LAMB3, LOXL1, FAABTP, PHF13, SUN2, FOSL2, TGIF1, ATAD3B, LASP1, DUSP28, BCAP31, ARRDC3, PPM1A, SPHK1, NRM, EVA1C, CYB5D2, ASH2L, PDGFC, ZC3H12A, FAM111A, STARD3, RNH1, ARL6IP4, CBFB, MAZ, MAPK7, CLSPN, DDIT4, TEP1, MIPEP, CSE1L, OGDH, CETN3, FADS1, BIRC6, POLE4, RUFY1, RPS20, SH3TC2, ZMYND8, CTDSP1, GBX2, JMJD8, SLC25A38, RBMS3, RAB6A, ITFG2, GADD45A, TMEM237, TRIM39, ATP5ME, PHF12, DLX1, MAB21L2, DHX9, CDK6, CFL1, NFIB, CPSF7, FBXO7, ST3GAL6, DCAF11, WBP1L, VPS4B, MICAL2, VEGFA, GPATCH3, HDLBP, MARCKS, TACC3, CDKN1A, ZNF837, IRX3, CRIM1, TRIOBP, UPF3A, WDR46, HNRNPH1, SMPD1, RNF139, TARBP2, AJUBA, TATDN2, ST20-MTHFS, BAG6, COPS6, LACTB, RHOF, TENT4A, GNG12, GTF2A1, HIVEP2, PCBP1, BCL2L1, SATB2, HS3ST3A1, DET1, SRRM2, DDX54, EIF1, CHPF, SKIL, EIF4G2, ME3, ASF1A

Column: 41588_2024_2025_MOESM3_ESM.xlsx-S2-Unnamed_37
Genes (643): ZNF384, TMEM107, POLR1G, ACAT2, NUF2, RUNX1, FAM111A, ST3GAL6, FAM174C, PTPN12, ZBTB26, RSRP1, POLD4, RPL7A, TRAM2, TFPT, SAMD4A, GMEB2, DALRD3, LRP10, EFNA5, ATN1, TLCD1, ARF6, CAAP1, CFL1, SNX5, ERCC1, CMC2, MAPK7, TGFB2, UTRN, CNPY3, PLOD2, CSNK1G2, CASC3, EOGT, ECHDC1, FIZ1, AZI2, EVA1C, ASF1A, POLR1H, RPS18, ARHGEF1, CTBP1, MSL2, ZNF837, FNDC3A, TNFRSF12A, PMF1-BGLAP, NREP, SPHK1, SEH1L, TDG, SHMT2, ARRDC3, ATP8B1, GAS6, DHX9, JADE1, TGIF1, STAT6, ZC3H7A, COPS6, GATA6, ZSWIM4, PPDPF, TROAP, MYEOV, AIDA, GADD45B, DIMT1, BEND6, ZNHIT6, WDR82, SDC1, LYRM2, RTN4, ACTN1, PPP3CB, ATF5, CAMTA2, TBX2, CMPK1, DDIT4, EFHC1, CCN2, OARD1, SOX12, ZNF804A, NFIB, UBE2Q2, SLC25A6, SRRM2, SUMO2, POLR2I, GORASP1, AFF1, GYS1, CGGBP1, KDM2B, HGS, HMG20B, HDLBP, NUP62, RFX7, RPLP0, LAMB3, RSBN1L, ME3, HLA-C, NCOA2, MAB21L2, BIRC6, IDI1, TSC22D1, SRSF1, CALR, SMPD1, CRIM1, ARL6IP4, CCDC9B, TEAD4, FHL2, ASH2L, SENP7, GPATCH3, TUFM, TSC22D2, CKAP2, GNB5, MCTS1, EIF5, TMEM87A, STN1, LCA5, SKIL, PABIR3, SFMBT1, FBXL8, ATAD3B, NRBP1, CTBP2, USO1, CXCL3, WDR46, PDP1, ZNF703, ITGB1, ATG3, RNH1, CLOCK, GABPB1, TRIOBP, DDX11, ANKRD50, RANGRF, TRIM8, ITGA3, RRBP1, CDK10, RFK, ZC3H12A, CLSPN, LYPLAL1, TFAP2A, CDKL1, RGL2, SPECC1L, HOOK3, DNAJC17, CDKN1A, AAK1, ZNF496, FBXL17, PDK1, CIC, TINF2, LENG8, BZW1, MRPL27, RABGEF1, ZEB1, SIX5, SEC63, TBCK, RNF139, MMADHC, PCGF2, BCL2L1, VPS4B, SMAD2, UPF3A, RUNX2, ZNF668, ACP6, ANP32A, ZHX1, FANCC, PHLDA2, GNAS, LRBA, ENDOV, GSDME, HNRNPK, DUSP28, LZIC, RUFY1, MANEA, GPR137, ZHX3, MTHFS, COX5A, UBXN6, EIF1, PURA, MVP, HMGA2, CHPF2, CEP170, DDX54, MRPS34, HIVEP2, SP3, DOCK5, VPS25, FBRS, SH3TC2, SLC35A4, TPD52L2, HACL1, FTH1, LRIG3, MTIF3, ZFP36L2, GNG12, ACBD5, DKK1, MTFR1L, GTF2I, ELOVL5, RPL15, INHBA, ADO, LRATD2, CDK6, NOP56, HLCS, LAYN, LDLR, TAGLN2, NRXN3, PHYH, NR2F1, LACTB, PPM1M, WDR6, SLITRK5, GSK3B, GPX1, RBX1, SLC30A1, NEMP2, IL6ST, HNRNPU, EPHA2, ATP2A2, ATXN2L, DRAP1, DPY19L3, UBE2Z, MAPK6, KMT2E, TEP1, RBBP8, SRSF5, SPART, RALBP1, C9orf40, KCMF1, TMEM237, MICAL2, RNPEPL1, NFE2L2, RFNG, TCAIM, MTMR9, GALNT7, TSKU, SPIN1, LDB1, ATP6AP1, USP16, HEXIM1, EIF4B, HYI, GTPBP6, TMSB10, MYC, SEPHS1, RAB6A, P3H2, ATXN2, GBX2, MIPEP, SLC25A38, PAWR, WBP1, CUL4B, TLE5, PFKP, TMEM181, SLC25A5, LEKR1, DDR1, TRAPPC13, YWHAZ, AP1AR, MYO19, LOC128125822, LOX, ANKIB1, KHNYN, C1orf53, SYDE2, IRX3, PCNA, CENPM, MT-CYB, BICRAL, FOXP1, CFL2, NUDT19, SLC20A2, YAP1, SMG9, CYCS, SIGLEC15, DCAF6, RPL28, DCAF11, EEF2, ZNF672, RPL10, TUBGCP6, ZFP36L1, BRD2, HNRNPA3, NDUFB11, MDC1, MAZ, CDK14, GDNF, PLEKHA2, CDK13, TMEM150A, AGA, GPX4, ERF, TPM2, WDR26, CPSF4, DNAJC9, TAGLN, DLG1, ATXN1, DDX31, DIS3L, PLAU, ZNF740, ARHGEF17, MGAT4B, EIF4G2, DMAC2L, JADE3, ZBTB38, VEGFC, VRK2, CISD2, VEGFA, PYGO1, ADI1, ZNF367, ZNF514, BCAP31, CTDSP1, SPPL2A, JADE2, PSMD8, CSE1L, ITGB1BP1, FAABTP, MEPCE, EP300, SMC1A, ST3GAL1, VEGFB, WDFY3, MCM7, SUN2, CYP20A1, KIF4A, CTDNEP1, AMPD3, SLC22A4, MCFD2, PRMT6, TENT4A, ERBIN, DLX1, SLC26A6, LANCL2, MSH3, EIF4E2, TRIB2, EML3, ZFX, ZKSCAN2, MBNL1, ZFPL1, SETD1A, CRCP, MUS81, NAV2, PSMD2, PANK1, RAP2C, PVR, TATDN2, RBMS3, CDK17, CYB561D2, PXDN, RO60, NIF3L1, NRM, TTYH3, CCBE1, WAC, NCSTN, RREB1, CYB5D2, WNT5A, PUF60, FADS1, UGCG, ANP32E, TARBP2, TRIB3, DHRS12, PDCD10, SIX4, TDRD3, THBS1, BRD9, PBRM1, LCOR, LRFN5, MAP7D1, ZNF706, UBA5, ATG16L2, XBP1, SERPINH1, WBP1L, FOSL2, TRIM39, BMP4, ZNF503, BCAR3, MICU2, ORMDL1, ARSJ, TRIO, PHF12, HS3ST3A1, GDI2, ANAPC13, CHPF, PPP2CA, IRF3, TACC3, SPESP1, RPL12, GMPR2, DHRS3, IL11, OGDH, PCBP1, SH3BGRL3, FBXO7, HSCB, STUB1, SOCS2, AJUBA, TSPAN5, LRRC8A, CCNI, BTG1, XPOT, FAU, PSMA4, HDGF, FBXO11, PCID2, SLC52A2, CPSF7, ZNF394, HES4, HNRNPUL2, HCFC1R1, REPIN1, ARHGDIA, BICD2, EXOC5, PAX8, ZBTB3, STARD3, BAG6, ELK4, SMAD5, PHF13, RIPK1, UQCRQ, MARCKS, MGAT1, GOLGB1, GTF2A1, CHRAC1, MRPL14, JMJD8, PPP1R18, ARFGEF1, CNOT2, CSRP1, GTF3C2, RPL34, WEE1, UBTF, GNG10, PKM, UXT, AVL9, EDIL3, PRORP, ST20-MTHFS, FRAT2, TJP1, PPP1R14B, MTHFD1L, CETN3, EEF1A1, SRCAP, RUSC1, TBC1D17, EPM2A, H2AC6, GLUD1, HIGD2A, METTL25B, SATB2, UBE2D3, RSPH3, DAG1, SNX33, PPM1A, POLE4, MEIS2, TM9SF3, HNRNPH1, PDGFC, LOXL1, RPS6, PTRHD1, ABCC10, NEK7, CBFB, ZFHX4, DZIP1L, PDCD1LG2, DET1, LASP1, RIC8A, DUSP4, PFN1, IQCJ-SCHIP1, GADD45A, SSNA1, HNRNPF, GNAQ, TMEM231, ZNF142, STARD7, ZCCHC18, CCNO, OTUD4, XRN2, TUBB3, ALDH16A1, NDST1, GBA2, TNK2, RHOF, ABHD5, ZMYND8, METTL21A, STK35, ADAMTS6, AGPS, DPP9, AFAP1, U2AF2, RPS20, DPH6, WWC1, DDX3X, UGP2, ING1, ITFG2, MOAP1, FOSL1, NASP, PHF23, MIB2, TULP4, SIM2, SCNM1, NUCLEOLIN, GINS3, MIER1, YARS2, TOE1, HIRIP3, GBE1, PRKRA, CHMP4A, ZIC2, FUT8, TENM3, ATP5ME, STAG2, EPHA5
